Paper: PMC11439048
Source: Rummagene, which extracts columns of genes from supplementary tables. Genes are given as human symbols even where the study used another organism, and not in the table's order.

Column: 41467_2024_52739_MOESM4_ESM.xlsx-Supplementary_figure_2e-Unnamed_1; 41467_2024_52739_MOESM4_ESM.xlsx-Supplementary_figure_2f-Unnamed_1
Genes (7): XPC, TIGAR, MGMT, ERCC5, GLS2, SERPINE1, PML
